Paper: PMC9315135
Gene lists read by software from the paper's tables and supplementary files (Rummagene). Names were converted to human gene symbols, whatever the organism studied; row order is not kept.

Column: HEP4-6-2170-s004.xlsx-Sheet1-Unnamed_0
Caption: the down‐regulated OR genes achieved an FDR < 0.10 according to DESeq analysis (Table **S6**)  Table S6  Click here for additional data file
Genes (11): OR11A1 OR2C3 OR2L3 OR4F3 OR4F6 OR52A5 OR52I1 OR56B1 OR7A5 OR7D2 OR9H1

Column: HEP4-6-2170-s002.xlsx-supplement_table_2-Unnamed_0
Caption: 0.05, there were 1906 DEGs, with 827 genes up‐regulated and 1079 genes down‐regulated (Table **S2**)  Table S2  Click here for additional data file
Genes (1764): AAR2 ABCB10 ABCG4 ABHD12 ABI3BP ABLIM3 ABR ACAP1 ACBD6 ACKR5 ACP1 ACSM1 ADAM19 ADAM33 ADAMTS13 ADAMTS2 ADAMTS4 ADAMTSL1 ADAMTSL2 ADAMTSL3 ADAP1 ADARB2 ADCK2 ADCY5 ADGRB3 ADGRD1 ADGRE1 ADGRE2 ADGRE5 ADGRG7 ADH5 ADIPOR1 ADRA2B ADTRP AEBP1 AFAP1L2 AGPAT1 AHCY AIDA AIMP2 AJAP1 AK6 AKAP12 AKNA AKR1B10 AKR1C2 AKR1C3 AKR1E2 AKT3 ALDH1A3 ALKAL2 ALKBH5 ALLC AMHR2 AMPH ANAPC11 ANGEL2 ANK1 ANK2 ANK3 ANKHD1-EIF4EBP3 ANKRD20A1 ANKRD29 ANKRD55 ANLN ANO6 ANXA3 AOAH AP1S1 AP3S1 APBA2 APCDD1 APH1A APOBEC3A APOBR APOOL AREG ARF1 ARF5 ARHGAP15 ARHGAP23 ARHGAP26 ARHGAP9 ARHGEF1 ARHGEF25 ARHGEF33 ARHGEF38 ARK2C ARK2N ARL1 ARL2BP ARL8B ARMC1 ARMH1 ARNT2 ARPC1A ARPC5 ARPP19 ARV1 ASB13 ASPA ASPH ASPM ATG2A ATG9B ATL3 ATOX1 ATP13A4 ATP2C2 ATP5IF1 ATP5MC1 ATP5MF ATP5MG ATP5MK ATP5PD ATP6AP1 ATP6AP2 ATP6V0E1 ATP6V1A ATP8A1 ATPSCKMT ATRN ATXN7L3B AURKA AVL9 AXL B3GALT5 B3GAT1 BAAT BACE1 BACH2 BASP1 BCAP31 BCL2A1 BCL2L14 BCL9 BCO2 BEAN1 BEND4 BEND5 BEX1 BHLHE22 BICDL2 BIN2 BLK BLNK BLOC1S1 BLOC1S3 BLVRB BMP10 BMP5 BMPER BMPR1B BMX BNC2 BNIP3 BOLA1 BOLA2B BOLA3 BPGM BPNT1 BPNT2 BRINP1 BROX BTBD19 BTD BTF3 C10orf71 C10orf90 C11orf21 C11orf96 C14orf180 C17orf58 C18orf32 C19orf53 C1GALT1C1 C1QTNF1 C1QTNF7 C1orf116 C1orf162 C1orf56 C2orf69 C3orf52 C4orf50 C5AR1 C5orf22 C5orf24 C6orf62 C6orf89 C7 C8orf33 CABP4 CACNA1I CACNA2D1 CADM3 CADPS CALN1 CAMK2B CAMK4 CAMTA2 CANX CAP2 CAPN6 CARMIL2 CBFA2T3 CBR1 CCBE1 CCDC167 CCDC183 CCDC198 CCDC34 CCDC40 CCDC8 CCDC88C CCDC89 CCL15 CCL19 CCL4 CCL5 CCNA2 CCNB1 CCNG1 CCNY CCR7 CCT3 CCT6A CD163 CD1C CD22 CD226 CD244 CD247 CD274 CD300A CD300E CD300LB CD46 CD5L CD72 CD80 CD96 CDC20 CDC42 CDC73 CDCA8 CDH13 CDH19 CDHR2 CDK2AP1 CDKN2A CDKN3 CDV3 CEBPA CEBPG CELF2 CENPB CEP126 CEP295NL CERS2 CFAP251 CFAP45 CFAP58 CFP CFTR CHCHD10 CHCHD2 CHD2 CHL1 CHMP2A CHPT1 CHRAC1 CHRD CHRM2 CHRNA2 CHRNA4 CHST4 CHSY1 CHSY3 CHTOP CIAO2A CILK1 CILP CIMAP1C CISD3 CKAP5 CKS1B CLDN10 CLEC1B CLEC4D CLEC4F CLEC4G CLEC4M CLEC5A CLEC7A CLIC6 CLMP CLN8 CLNK CLOCK CLSTN2 CLTA CLTC CMKLR1 CMTM8 CNIH1 CNIH4 CNOT8 CNPPD1 CNTFR CNTN1 CNTN4 CNTRL COA4 COA6 COA7 COG2 COL11A2 COL16A1 COL25A1 COL5A1 COL6A1 COL6A2 COL6A6 COL9A2 COLEC10 COMMD3 COMMD5 COMMD7 COPS5 COPS6 COPZ1 CORO1C COX20 COX4I1 COX5A COX5B COX6A1 COX6C COX7A2L COX7B COX7C COXFA4 CPE CPEB1 CPNE3 CPPED1 CR1 CR1L CREB3L2 CREB5 CREG1 CRHBP CRISPLD2 CROCC2 CRTAP CSE1L CSF2RA CSF3R CSNK1G2 CTNNB1 CTNND2 CTSE CTSF CTTNBP2NL CUBN CUL1 CUTA CXCL12 CXCL14 CXCL6 CXCR2 CYB5R1 CYC1 CYP26A1 CYP2B6 CYP2C19 CYP3A4 CYP7A1 CYRIA CYS1 CYSTM1 CYTIP DAAM2 DACH1 DACT1 DAD1 DAG1 DAP DAPP1 DBH DBNDD1 DCAF13 DCC DCDC1 DCHS2 DCN DCPH1 DCTPP1 DCUN1D3 DDOST DDX1 DENND11 DENND1B DENND1C DENND2A DERL1 DESI2 DGCR2 DGKA DGKG DHCR24 DIRAS1 DLC1 DLG4 DLGAP1 DLGAP2 DLGAP5 DMKN DMPK DNAAF11 DNAH17 DNAH2 DNAJB9 DNAJC3 DNAJC9 DNALI1 DNASE1L3 DNASE2 DOCK10 DOCK2 DOCK8 DOK2 DOK6 DOLK DOLPP1 DPF3 DPM1 DPP10 DPT DPY19L4 DPY30 DRC11 DRC3 DRD5 DSCAM DSTN DTHD1 DTL DTX1 DTX3 DTYMK DUSP23 DUT DUX4 DYNLL1 DYNLRB1 DYNLT3 DZIP1 DZIP1L E2F1 ECM1 EDEM3 EDNRB EFNA4 EFNA5 EFNB3 EGLN1 EGR2 EGR3 EHD3 EIF1AX EIF2A EIF2AK1 EIF2S3 EIF3E EIF3H EIF4EBP2 EIF4H EIF6 ELAVL4 ELN ELOB ELOC ELOVL2 EMC3 EMILIN1 ENO2 ENOPH1 ENPP3 ENSA ENTPD4 ENY2 EPB41L3 EPCAM EPHA2 EPHA3 EPHA6 EPHB1 EPHB3 EPHX1 EPO EPRS1 EPS8L1 EPS8L2 ERBB4 ERC1 ERG ERLEC1 ERMN ERMP1 ESM1 ESR1 ESRP1 EVI2B EVL EXOC8 EXOSC4 EYA2 F3 FAABTP FAF2 FAM110D FAM163B FAM168B FAM180A FAM199X FAM20B FAM47E-STBD1 FAM78A FAM8A1 FAM91A1 FANK1 FBLN7 FBN2 FBXO2 FCER2 FCHO1 FCMR FCN1 FCN2 FCN3 FCRL1 FCRL3 FDPS FDX1 FEN1 FERMT3 FFAR2 FGD2 FGD3 FGF23 FGF9 FGFR1 FGFR1OP2 FGR FH FHL1 FHOD3 FILIP1 FILIP1L FLNA FLRT2 FLT3 FMNL1 FMNL2 FMO2 FNIP1 FOS FOSB FOXF1 FOXRED2 FPR1 FPR2 FRAS1 FREM1 FREM2 FRMD1 FUCA1 FXYD2 FYB1 GABBR1 GABRA2 GABRA4 GABRG1 GALNT11 GALNT16 GALNT17 GALNT3 GALNT5 GALNT7 GAREM1 GAS7 GATA3 GBA1 GBP1 GBP5 GCOM1 GDF11 GDF2 GDI2 GET3 GFPT1 GFPT2 GGH GGT5 GJB1 GLE1 GLI2 GLI3 GLMP GLO1 GLP2R GMNN GMPPA GNAI1 GNB3 GNB4 GNPAT GNS GOLGA6L2 GOLGA6L6 GOLGA7B GOLPH3L GPC3 GPM6A GPR132 GPRC5A GPRIN2 GPX3 GRAP GRAP2 GRIA1 GRIK3 GRIK4 GRIN2A GRIN2B GRIP2 GRM1 GRM8 GSG1L GSTA4 GSTCD GSTO1 GSTT1 H1-0 H1-2 H1-5 H2AC12 H2AC13 H2AZ1 H2AZ2 H2BC12 H2BC12L H2BC17 H2BC21 H3-3A H3C2 H3C3 H4C14 HACD3 HAMP HAND2 HAS2 HAVCR2 HAX1 HCLS1 HCN1 HDAC11 HDAC9 HDHD3 HECW1 HEMGN HEXA HGF HHIP HIGD2A HINT1 HK3 HLA-G HMGCLL1 HMGN4 HMMR HNRNPA1L2 HNRNPH2 HOOK1 HSD17B11 HSP90AB1 HSPA4 HSPA5 HSPE1 HTATIP2 IARS2 ICOSLG ID1 IDO2 IER3IP1 IFI16 IFITM10 IFT57 IGF1R IGF2 IGFN1 IGIP IGLON5 IGSF9B IKZF3 IL10RA IL13RA2 IL18 IL1B IL1RAP IL20RA IL21R IL23R IL33R IL4R IL5RA IL7R ILDR2 ILF2 ILRUN INMT INPP5B INPP5D INS-IGF2 INTS10 INTS5 IP6K3 IPCEF1 IQUB IRAG2 IRAK3 IRF4 IRF6 IRF8 IRS1 ISOC1 ITGA9 ITGB2 ITGB8 ITK ITPKB JAK3 JAML JCHAIN JDP2 JHY JTB KANK4 KAZN KCMF1 KCNA3 KCNAB3 KCNE1 KCNH7 KCNH8 KCNJ10 KCNJ16 KCNJ8 KCNK10 KCNK17 KCTD16 KCTD7 KDELR1 KDELR2 KDM6B KEAP1 KIAA1143 KIF14 KIF19 KIF3B KIF4B KIF5C KIRREL3 KLF13 KLF7 KLHDC10 KLHDC3 KLHL6 KLK11 KLK15 KRT19 KRT7 KRT80 KRTCAP2 KSR2 KYAT1 L1CAM LACTB2 LAG3 LAIR1 LAMA2 LAMC2 LAMP1 LAMP2 LAMTOR1 LAMTOR2 LAMTOR3 LANCL1 LAPTM4B LAT LAX1 LCA5 LCK LCN10 LCNL1 LCP2 LDLR LEPROT LHX2 LIFR LILRA1 LILRA2 LILRA6 LILRB1 LILRB2 LILRB3 LILRB5 LIN9 LMAN2 LMTK1 LPAR1 LPXN LRRC20 LRRC4 LRRC45 LRRC4C LRRC59 LRRC7 LRRC71 LRRK1 LRRN1 LRRN3 LSM4 LTAP1 LTBP4 LTK LY6E LY9 LYPD6B LYPLAL1 LYVE1 LZIC MACC1 MAF1 MALRD1 MANBAL MAOA MAP3K2 MAP3K6 MAP4K1 MARCO MAT2B MATN1 MAZ MBNL3 MCOLN2 MCPH1 MCUR1 MDH1B MDH2 MDK MED20 MED29 MEFV MEI1 MEIS3 MEMO1 METRNL METTL5 MFAP4 MGST2 MGST3 MID2 MIDEAS MIEN1 MIMS2 MKKS MLEC MLXIP MMACHC MMGT1 MMP19 MMP7 MND1 MNMIP1 MOB4 MOCS2 MOSPD1 MPC2 MPI MPO MPV17L2 MRC2 MRO MRPL13 MRPL14 MRPL15 MRPL24 MRPL30 MRPL35 MRPL49 MRPS10 MRPS12 MRPS14 MRPS15 MRPS16 MRPS18A MRPS18B MRPS21 MRPS24 MRPS27 MRPS28 MRPS30 MS4A1 MS4A6A MSH2 MSR1 MT-ND1 MT-ND3 MT-ND6 MT1B MT1E MT1F MT1G MT1H MT1M MT2A MTHFS MTIF2 MTPN MTUS2 MUC3A MUC4 MUC5B MUC6 MUCL3 MUSK MX2 MYBL2 MYDGF MYH10 MYH11 MYH15 MYL3 MYO10 MYO1F MYO1G MYOM2 MZB1 NAA20 NABP2 NACAD NAGA NAGK NALCN NALF1 NAXE NBEA NCAM1 NCF1 NCKAP5 NCOR1 NCSTN NDFIP1 NDST3 NDUFA1 NDUFA2 NDUFA8 NDUFAB1 NDUFAF3 NDUFB1 NDUFB10 NDUFB11 NDUFB3 NDUFB4 NDUFB9 NDUFS4 NDUFS8 NEBL NECAB3 NEDD8 NEFH NEFM NEK7 NENF NET1 NEXN NFAM1 NFATC1 NFATC2 NGFR NHP2 NHS NLGN2 NLRC3 NLRP3 NME2 NOL4 NOL7 NOMO1 NOP10 NOS1 NOS3 NPY1R NR2C2AP NR2F1 NR2F6 NR4A1 NRAS NRG1 NRG3 NRXN1 NSUN7 NTF3 NTNG1 NTPCR NTRK2 NTRK3 NUCB2 NUDT2 NUDT3 NUDT5 NUMBL NUP155 NXF3 NXPE3 OBSCN OCEL1 ODAD1 ODR4 OIT3 OLFML3 OMG ORAI2 ORMDL2 OSBPL7 OSCAR P2RX1 P2RY12 P3H2 PACSIN1 PADI2 PAGE4 PAK5 PALM3 PAMR1 PARS2 PARVG PAX5 PCBP3 PCDH11Y PCDH15 PCDH7 PCDH9 PCLO PCM1 PCNA PDCD5 PDCD6 PDE1A PDE1B PDE2A PDE4D PDE7B PDE9A PDGFRA PDIA3 PDIA6 PDIK1L PDZD11 PDZD4 PDZRN3 PDZRN4 PEAR1 PEG3 PELI2 PET100 PEX1 PEX19 PEX2 PFDN2 PFDN6 PFKFB3 PGAM1 PGR PGRMC1 PGRMC2 PHACTR1 PHACTR3 PHB1 PHC3 PHF24 PHLDB1 PHYHIP PI4K2B PIGC PIGF PIGM PIGP PIGT PIK3CD PIK3R5 PIP4K2C PIR PITPNM3 PJA2 PKD1L3 PKHD1 PKHD1L1 PKNOX2 PLA2G12A PLA2G5 PLA2R1 PLAC8 PLAUR PLCB2 PLEK PLEKHB1 PLEKHH2 PLK3 PLPP4 PLVAP PMVK PNMA8A PODN POFUT1 POGK POLDIP2 POLR2K POMP POP4 POU2F2 POU6F1 PPBP PPFIBP2 PPIA PPIAL4G PPIB PPIL1 PPOX PPP1CA PPP1R11 PPP1R15A PPP1R15B PPP1R9B PPP2R1A PPP2R2B PPP2R5A PPP4R3B PRADC1 PRAM1 PRDM1 PRDM11 PRDM16 PRDM6 PRDX1 PRDX2 PRDX5 PRDX6 PRELID1 PRELP PRKAA2 PRKAB2 PRKCB PRKCQ PRKG1 PRKN PROM1 PROM2 PROZ PRR20A PRRC1 PRSS16 PRSS22 PRTG PRUNE1 PRUNE2 PSD PSENEN PSG9 PSMA1 PSMA4 PSMA7 PSMB2 PSMB3 PSMB4 PSMB5 PSMB7 PSMC2 PSMD10 PSMD4 PSMD8 PTCH2 PTGDS PTGER2 PTGES3 PTGIR PTGIS PTGS2 PTH1R PTK2B PTPN13 PTPN2 PTPN7 PTPRB PTPRS PURA PWWP3B PXDN PYCR2 PYGM PYGO1 PYGO2 PYHIN1 PYURF PZP QPRT RAB10 RAB1A RAB1B RAB22A RAB25 RAB29 RAB2A RAB31 RABIF RAC1 RAD21 RALYL RAMP1 RAP1GAP2 RARRES2 RASA3 RASAL3 RASGRP2 RBBP9 RBIS RBM15B RBM22 RBM24 RBM27 RBMS3 RCN3 RCSD1 RDH10 REC8 REEP5 RELT RER1 RETREG2 RETREG3 RFK RFPL1 RFX2 RGS11 RHOA RHOH RHOU RIC3 RIMKLB RIMOC1 RIN2 RIPK3 RIPOR1 RIPOR3 RIPPLY2 RMDN1 RMI1 RND3 RNF112 RNF122 RNF139 RNF150 RNF181 RNF185 RNF187 RNF212 RNF26 RNF5 RO60 ROBO1 RORB RPL10A RPL26L1 RPL27 RPL30 RPL38 RPL6 RPL7 RPL7A RPL8 RPLP0 RPN1 RPN2 RPP25L RPRD2 RPS17 RPS18 RPS19 RPS27A RPS5 RPS6KC1 RPSA RRM2B RRP36 RSPH4A RSPO3 RSPO4 RTF2 RTL5 RTN3 RTN4 RUFY4 RUNX2 RUNX3 RYR1 SAC3D1 SACK1D SACK1F SACK1H SALL4 SAMD11 SAMD14 SAMD3 SAMM50 SAMSN1 SAP18 SAP25 SATB1 SBNO2 SCAMP3 SCARA5 SCCPDH SCGB3A2 SCIMP SCN3A SCN7A SCNN1D SCOC SCTR SDC1 SDC2 SDF2L1 SDHC SDHD SDK2 SEC11C SEC14L1 SEC22A SEC61G SELENOK SELENOT SELP SEMA3C SEMA4A SEMA4D SEPHS1 SEPHS2 SERINC3 SERP1 SERPINB8 SERPINB9 SETBP1 SEZ6L SF3B4 SF3B6 SFMBT2 SFRP1 SFRP5 SFT2D3 SGCD SH2D2A SH2D3A SH3BP5 SH3TC1 SHANK1 SHISA4 SIAH3 SIDT1 SIGLEC1 SIGLEC10 SIGLEC11 SIGLEC16 SIGLEC7 SIGLEC9 SIGMAR1 SIRPB1 SKIC3 SKP1 SLA SLAIN1 SLAMF6 SLC11A1 SLC12A3 SLC13A4 SLC16A9 SLC17A5 SLC17A8 SLC24A3 SLC25A1 SLC25A23 SLC25A40 SLC25A43 SLC25A46 SLC25A5 SLC28A3 SLC29A1 SLC33A1 SLC34A2 SLC35A2 SLC35A4 SLC35B2 SLC35F6 SLC39A1 SLC39A3 SLC39A7 SLC39A9 SLC40A1 SLC43A2 SLC5A1 SLC6A19 SLC7A8 SLC8A1 SLCO4A1 SLFN12L SLITRK2 SMAD9 SMC2 SMIM35 SMIM5 SMO SMPD3 SMUG1 SMYD2 SNRNP25 SNRPB SNRPC SNRPD2 SNRPE SNTA1 SNX12 SNX15 SNX27 SOBP SOCS2 SORCS1 SOWAHA SOX6 SP140 SPARCL1 SPATA6L SPCS1 SPCS2 SPDYE3 SPHK1 SPI1 SPIB SPIC SPIN3 SPINK1 SPPL2A SPR SPRED1 SPSB4 SPTSSA SQLE SRP14 SRP9 SRPX SRXN1 SSC5D SSR1 SSR2 SSR3 SSTR2 ST18 ST6GAL2 ST8SIA1 ST8SIA3 STAB2 STAM2 STARD10 STAT4 STBD1 STIMATE-MUSTN1 STK10 STK38L STK4 STMN1 STMN2 STMP1 STT3A STX11 STX1B SUB1 SUCO SULF2 SULT1C4 SUMF2 SUPT4H1 SURF1 SURF4 SUV39H1 SVEP1 SWI5 SYNE1 SYNPO2 SYPL1 SYT16 SYTL2 SYTL3 SYTL5 TACO1 TACSTD2 TADA1 TAF1A TAF4B TAF9 TALDO1 TAMALIN TASL TATDN1 TAX1BP1 TBCE TBX20 TBX21 TBXAS1 TCEAL2 TCF19 TCFL5 TCHH TCIM TCTA TDP2 TDRD1 TDRP TEC TECR TEF TENM1 TENM3 TENM4 TESPA1 TEX261 TFB2M TFG TGM3 THBS1 THBS4 THEM6 THEMIS2 THOC3 THY1 TIAM1 TIMD4 TIMM10 TIMM8A TIMMDC1 TK1 TLE4 TLR7 TM9SF1 TM9SF2 TMBIM6 TMC6 TMC8 TMCO1 TMED2 TMED7 TMED9 TMEM101 TMEM106C TMEM109 TMEM132C TMEM147 TMEM14A TMEM14C TMEM167A TMEM168 TMEM176A TMEM176B TMEM177 TMEM178A TMEM179 TMEM200C TMEM203 TMEM205 TMEM208 TMEM219 TMEM222 TMEM230 TMEM248 TMEM258 TMEM26 TMEM33 TMEM37 TMEM38B TMEM39A TMEM44 TMEM59 TMEM63C TMEM64 TMEM65 TMEM71 TMEM9 TMIGD3 TMPRSS13 TMX2 TNF TNFRSF13B TNIK TNIP3 TNP2 TOMM20 TOMM22 TOMM6 TOMM70 TP53RK TPPP3 TPRG1L TRAF3IP3 TRAM1 TREM1 TRIAP1 TRIM22 TRIM24 TRIM35 TRMT112 TRMT1L TRMT9B TRO TRPV3 TRPV4 TRPV6 TSEN15 TSHZ3 TSLIG3A TSNAX TSPAN11 TSPAN33 TSPAN6 TSPYL2 TST TSTD1 TTC1 TTC24 TTLL3 TTN TTYH1 TUBA1B TUBB TUBB6 TWF1 TXLNB TXN TXNDC5 U2AF1L4 UBA52 UBASH3A UBE2D2 UBE2D4 UBE2E2 UBE2K UBE2Q1 UBE2R2 UBE2S UBE2V2 UBE2W UBL4A UBL7 UBLCP1 UBXN2B UCHL5 UFC1 UGGT1 UGT1A5 UGT1A9 UGT2B11 UHMK1 UNC13D UNC50 UNC5C UNC79 UNG UQCC2 UQCRB UQCRC1 UQCRH UQCRQ URB2 URM1 UROC1 UROS USP44 UTP25 VAMP7 VANGL2 VBP1 VEPH1 VILL VIPR1 VMA21 VMO1 VPS37B VPS50 VSIG10 VTCN1 VWA2 VWDE WAS WASHC5 WASL WDFY4 WDR17 WFDC1 WNK2 WNT10B WNT11 WNT2 WNT7A WSB1 XCR1 XG XKR4 XKR7 XTBD1 YBX3 YIF1A YIPF3 YIPF4 YWHAQ YY1 ZAN ZAP70 ZBED3 ZBED8 ZBP1 ZBTB33 ZBTB41 ZBTB44 ZBTB9 ZC2HC1C ZEB2 ZFAND1 ZFP91 ZFPM2 ZMPSTE24 ZNF146 ZNF154 ZNF160 ZNF277 ZNF334 ZNF462 ZNF483 ZNF652 ZNF66 ZNF696 ZNF706 ZNF711 ZNF770 ZNF831 ZNHIT1 ZNRF2
